Gene lists read by software from the paper's tables and supplementary files (Rummagene). Names were converted to human gene symbols, whatever the organism studied; row order is not kept.

Genes (5): MED12L FUT2 TSBP1 HLA-DQA1 HLA-DQB1
Column: nihpp-2020.05.01.20088054.nxml--Unnamed_13
Caption: EBV antigens (EA-D, EBNA, p18, ZEBRA), CMV pp52, HSV1, HHV7, VZV, JCV and MCV (**Table 1**)  Lead genome-wide significant variants (P<5.0×10−8) for continuous antibody response phenotypes for antigens with at least 20% seroprevalenceTSBP1MTCO3P1MED12LPPIAP9HLA-DQB1RP5–1136G2.1HLA-DQA1FUT2LOC339862

Paper: PMC7273301
